Source: Rummagene, which extracts columns of genes from supplementary tables. Genes are given as human symbols even where the study used another organism, and not in the table's order.

Genes (12): ACACA, CLPX, DTYMK, ECI1, FLAD1, GRHPR, HTRA2, PAICS, PRDX6, SPTLC2, TXNRD1, UQCRH
Column: Table3.xlsx-Sheet_1-x

Genes (10): ACACA, DTYMK, ECI1, FLAD1, HTRA2, PAICS, PRDX6, SPTLC2, TXNRD1, UQCRH
Column: Table4.xlsx-Sheet_1-x

Paper: PMC12605016
